Paper: PMC4907486 (part 2 of 3)
Source: Rummagene, which extracts columns of genes from supplementary tables. Genes are given as human symbols even where the study used another organism, and not in the table's order.

Column: ppat.1005660.s014.xlsx-mock_vs_WA314_6h_up-Associated_Gene_Name
Genes (941): ABCC5 ABCE1 ABHD2 ABI2 ABL2 ACAD8 ACSF3 ACTG1 ACTR3B ACVR2A ADAMTS15 ADAMTS6 ADAT2 ADCY6 ADORA3 ADRA2B AFAP1L1 AFG3L2 AFMID AKAP6 ALDH18A1 ALG2 ALPK3 AMIGO1 AMOTL1 ANAPC1 ANAPC7 ANGEL1 ANK3 ANKRD17 ANKRD28 ANKS1A ANXA9 APBB1 APBB1IP APMAP APPL2 ARAP3 ARC ARGLU1 ARHGAP20 ARHGAP26 ARHGEF37 ARL11 ARMCX5 ARV1 ASB2 ASPG ASPH ATAD3B ATAT1 ATG7 ATOSA ATP1B1 ATP2A2 ATP2B2 ATP6V0A1 ATP7A ATRN AXDND1 B3GNT8 BAG3 BAIAP2 BCCIP BCL2L2 BEST1 BICD1 BICD2 BLTP2 BMERB1 BMS1 BPNT1 BRI3BP BRPF1 BYSL C1orf198 C1orf226 C2CD2 C2CD3 C5AR2 C6orf163 CA2 CAMKK1 CAPS CARD14 CASS4 CBLB CCDC125 CCDC57 CCDC78 CCDC88A CCDC9B CCL24 CCNB2 CCNH CCSAP CCT2 CCT6A CD180 CD1A CD276 CD300LB CDC123 CDCA7 CDK5RAP1 CDK6 CDKN2B CDKN3 CENPL CENPP CEP295NL CEP85 CHD4 CHD7 CHML CHST15 CIAO1 CIAPIN1 CILP2 CIPC CIROZ CKS2 CLDN12 CLDN9 CLEC4A CLEC7A CLIP4 CLTC CMTM4 CNGA1 CNIH3 COL22A1 COL4A2 COQ3 CREB3L2 CRIM1 CRLF1 CRTAM CTDSPL CTNNB1 CTPS1 CTR9 CUX2 CXADR CXCL6 CXCR1 CXCR2 CXCR4 CYB561D1 CYB5R1 CYB5R5 CYCS CYP51A1 CYTIP DCAF1 DCAF16 DCDC2 DCDC2B DCSTAMP DDIAS DDIT4L DDX10 DDX18 DDX20 DDX21 DDX27 DDX31 DDX46 DDX55 DEF8 DELE1 DEPDC7 DGAT2 DHDDS DHRS11 DHRS9 DHX33 DHX57 DIABLO DIAPH1 DIP2A DIPK1B DIRAS1 DISP1 DISP2 DKC1 DKK2 DLC1 DLG4 DNAAF9 DNAI3 DNAJA3 DNAJB11 DNAJB13 DNAJB5 DNAJB9 DNAJC11 DNAJC2 DNAJC28 DNM3 DNMT3A DNTTIP2 DOCK10 DOCK2 DOCK5 DOK2 DOP1B DPH6 DTNA DUS2 DUSP6 DYNC2H1 DYNLL1 DYNLT2B DYRK2 DZANK1 EARS2 ECD EEPD1 EFR3B EGR1 EGR3 EIF1AD EIF2AK3 EIF2B1 EIF3A EIF3B EIF4B EIF4G1 EIF4G3 ELOC EMC1 EMSY ENC1 ENGASE ENOSF1 ENTPD7 EPB41L1 EPHA1 EPN2 ERC1 ERF ERV3-1 ESYT3 EVI2A EVI2B EVL EXOSC2 F3 FABP5 FAHD1 FAM131A FAM131B FAM13A FAM180B FAM185A FAM216A FAM53C FANCA FARSA FARSB FASTKD5 FBXO22 FBXO38 FDXACB1 FERRY3 FFAR4 FGD4 FGD5 FGL2 FICD FITM2 FKBP15 FKBP4 FMC1-LUC7L2 FMO4 FNBP1L FOLR1 FOS FRMD4A FTSJ3 FUBP1 FUT8 FZD1 GABARAPL1 GAPVD1 GAR1 GAS2L3 GASK1B GATD1 GCLC GCN1 GEMIN4 GEMIN5 GEMIN6 GFOD1 GIGYF2 GIPR GJA5 GLCE GLG1 GLYR1 GNL3 GNL3L GOLGA2 GOLIM4 GON7 GOSR2 GPATCH4 GPR34 GPR65 GPR82 GPRIN3 GREB1 GSG1 GSPT2 GTF3C2 HASPIN HAUS7 HAUS8 HAVCR2 HBEGF HDGFL3 HEATR1 HEATR3 HEATR4 HECTD1 HERC1 HERC2 HIVEP3 HMG20A HMGCR HMGCS1 HNMT HNRNPA1 HNRNPLL HNRNPU HOXA1 HPDL HR HRH1 HS6ST1 HSP90AB1 HSPA4 HSPA8 HSPD1 HSPG2 HSPH1 HTR2A HTRA4 HYAL2 IFNGR1 IFT122 IGSF9 IL27RA ILF3 IMMT IMPDH2 INKA2 INPP4A INSM1 IPCEF1 IQGAP3 IRGQ ISG20L2 ISM1 ITGA11 ITGAM ITGB1 ITPRIPL1 IVD JADE1 JARID2 JPH4 KBTBD8 KCNA10 KCNE3 KCNK6 KCTD15 KCTD6 KHDC4 KIAA1755 KLHL18 KLHL30 KLHL32 KLRG1 KRT79 L3MBTL1 LAD1 LAIR1 LANCL3 LAPTM4B LARP1B LCNL1 LDHAL6B LDLRAP1 LETM1 LETMD1 LGR4 LIAT1 LIMA1 LIN7A LMTK2 LONRF3 LOXL3 LPAR1 LPAR5 LPL LRIG2 LRP6 LRRC75A LRRC8A LRRC8B LRRK2 LTB4R2 LTV1 LUZP1 LY6G5B MAGEH1 MAN1C1 MANF MAP1A MAP4K3 MAP7 MARCHF6 MARS2 MAT2A MATR3 MBD4 MC1R MDC1 MDN1 MEF2C MEF2D MERTK METAP1 METAP1D METTL16 METTL2B METTL3 MFN2 MGST2 MICAL2 MICAL3 MILR1 MIS12 MITF MLEC MLXIPL MNS1 MOAP1 MORF4L2 MPHOSPH10 MRPL35 MRPL50 MRPS25 MRPS27 MRPS7 MRTO4 MTCL1 MTCL2 MTERF4 MTOR MTSS2 MYBBP1A MYBPH MYC MYCL MYEOV MYO1E NAA16 NAA40 NABP1 NAP1L5 NAT10 NAT9 NCAPD3 NCAPH NCKAP1L NCR3LG1 NDRG2 NDUFAF7 NDUFV3 NECAP1 NEDD9 NES NETO2 NEU3 NFATC1 NFATC3 NIPAL1 NKRF NLRP3 NOL10 NOL6 NOL9 NOLC1 NOMO3 NOP16 NOP56 NOP58 NOP9 NOS1AP NRIP3 NRP1 NUCLEOLIN NUP153 NUP155 NUP35 NUP85 NUP88 NUP98 NVL OCSTAMP ODC1 OGG1 OLFM1 OPA3 OR2B11 OSBPL11 OSTC OTUB2 OTUD6B OVOL1 OXA1L OXR1 P2RX6 P2RY1 P2RY13 PA2G4 PAFAH2 PAK1IP1 PALD1 PAN2 PAQR5 PARP1 PARP2 PCARE PCDH1 PCDHGA10 PCDHGC3 PCM1 PCNT PCSK5 PCYOX1L PCYT1A PDCD11 PDE2A PDP2 PEAR1 PER1 PER2 PFAS PFKFB2 PFKM PGRMC2 PHC2 PHETA1 PHF14 PHKA1 PID1 PIGC PIGM PIGW PIK3CG PLA2G15 PLAUR PLCB2 PLCXD1 PLEK PLEKHA5 PLPP5 PLXNA2 PMFBP1 PMM2 PMPCA PNN PNO1 PNP PNPLA3 POLD1 POLH POLR1A POLR1B POLR1C POLR1E POLR2D POLR3E POM121C POP1 PPARG PPAT PPIP5K1 PPM1E PPM1H PPM1L PPM1M PPME1 PPP1R3E PPP2R1B PRAM1 PRAP1 PRKCA PRKDC PRMT5 PRMT9 PRPF38A PRPF40B PRPF8 PRPS1 PRR22 PRR5L PSMD1 PSME4 PTCD3 PTGS1 PTPN13 PTPN22 PTPN7 PTPRO PTRH2 PUM3 PURB PUS3 PWP1 PYCR3 QTRT2 RAB11FIP1 RAB11FIP4 RAB17 RAB39A RAB42 RAB6B RAB7B RACGAP1 RADX RAI14 RANBP2 RARS1 RASA1 RASAL2 RASL11B RBBP7 RBM12 RBM12B RCBTB2 RCL1 RDH11 RELL2 RETREG3 RFWD3 RFXAP RGCC RGL2 RGS1 RGS16 RGS18 RHOBTB2 RIMS3 RIOK2 RNASE6 RNF111 RNF121 RNF125 RNF166 RPA1 RPL36A RPL7 RPS26 RPUSD4 RRP12 RSKR RTL10 RTN1 RUSF1 RUVBL1 RXFP4 SACS SCFD2 SEC16A SEC24C SEC61A1 SEMA6A SENP5 SETD7 SF3B3 SFPQ SFXN2 SH2B1 SH3RF2 SH3RF3 SHANK1 SHMT1 SHOX2 SHQ1 SIK2 SIT1 SLAMF6 SLAMF8 SLC12A6 SLC16A10 SLC17A9 SLC19A1 SLC20A1 SLC20A2 SLC23A2 SLC24A1 SLC25A17 SLC25A20 SLC26A11 SLC28A3 SLC29A2 SLC29A3 SLC2A5 SLC35E1 SLC35H1 SLC36A1 SLC38A12 SLC38A7 SLC39A10 SLC43A1 SLC46A1 SLC46A3 SLC4A8 SLC51A SLC60A2 SLC6A7 SLC7A6 SLC9A6 SLITRK4 SMC1A SMIM8 SNAI3 SNRNP200 SNX19 SNX29 SNX5 SON SORCS2 SPARC SPATA12 SPIC SPOCD1 SPRY1 SPRY2 SPTAN1 SPTBN2 SPTY2D1 SQLE SRPK3 SRPRB SRRM1 SRSF1 SRSF3 SRSF5 SRSF6 SRSF7 SS18L1 ST3GAL6 STARD13 STIP1 STRAP STUM STXBP1 SUCNR1 SUGP2 SYNGR3 SYNJ1 TACC2 TACC3 TAFA3 TANC2 TARDBP TBC1D10C TBC1D30 TBC1D8 TBL2 TCERG1 TCP1 TDO2 TEKTIP1 TEX10 TEX2 TFB2M TFCP2L1 TGFBR1 TGFBRAP1 THADA TIGD1 TIMM10B TIMM17A TIMM21 TIMM23B TIMM9 TJP3 TK2 TLN2 TM2D2 TM4SF19 TMC8 TMEM117 TMEM121B TMEM163 TMEM164 TMEM168 TMEM184A TMEM186 TMEM214 TMEM236 TMEM243 TMEM273 TMEM71 TMEM86A TMEM97 TMPPE TMPRSS5 TMT1A TMX2 TNFRSF10C TNFRSF10D TNFRSF12A TNFSF14 TNFSF18 TOB1 TOGARAM2 TOMM40 TP53BP1 TPCN1 TPP2 TPR TPRG1 TRA2B TRAF3IP3 TREML1 TRIAP1 TRIM24 TRIM32 TRIM52 TRMT10C TRMT2A TRMT61B TRPV4 TSC1 TSEN2 TSLIG3A TSPAN15 TSPYL1 TSPYL4 TSR1 TTC12 TTLL4 TTN TUT7 TYW2 UBAP2 UBASH3B UBE3D UBE4A UBE4B UBR5 UCK2 UIMC1 UMPS UNC5A UNC5B UNC80 URB1 URB2 USP2 USP22 USP51 USP54 UTP14A UTP14C UTP20 UTP3 UTP4 VANGL2 VAV3 VCAM1 VCL VGLL4 VIRMA VKORC1L1 VMAC VPS37B VPS45 WDR12 WDR3 WDR36 WDR43 WDR62 WDR77 WDR91 WFS1 WNT10B XPC XYLB ZBED8L ZBTB48 ZC3H8 ZC3HAV1L ZCCHC4 ZEB1 ZFP3 ZFR2 ZFYVE16 ZHX3 ZNF121 ZNF132 ZNF134 ZNF155 ZNF169 ZNF234 ZNF248 ZNF256 ZNF26 ZNF281 ZNF35 ZNF37A ZNF417 ZNF503 ZNF507 ZNF544 ZNF547 ZNF551 ZNF559 ZNF586 ZNF589 ZNF682 ZNF697 ZNF70 ZNF711 ZNF714 ZNF780A ZNF780B ZNF789 ZNF836 ZNF891 ZWINT ZYX

Column: ppat.1005660.s014.xlsx-mock_vs_WA314_6h_down-Associated_Gene_Name
Genes (1486): AARS1 ABCA10 ABCA5 ABCA9 ABCC2 ABCG1 ABHD12 ABI1 ABTB2 ACBD5 ACKR3 ACSM5 ACTR1B ACVR1B ADA ADAM19 ADAMTS5 ADAMTS7 ADAR ADCY9 ADD1 ADGRG2 ADM2 ADPRS AGFG2 AGPAT3 AGRN AHRR AIDA AIM2 AK3 AKAP7 AKNA AKR1B1 AKT3 ALAD ALDH1L2 ALDH2 ALOX15B AMER1 AMOTL2 AMPH ANKIB1 ANKLE2 ANKRA2 ANKRD22 ANKRD33B ANO9 ANTXR2 ANXA2R ANXA4 ANXA6 ANXA7 AP1AR AP1S3 APLF APOBEC3F APOBEC3G APOL1 APOL2 APOL4 APOL6 APOO AQP9 ARAP2 ARF6 ARHGAP11B ARHGAP21 ARHGAP22 ARHGAP27 ARHGEF11 ARID3A ARID5A ARL4D ARL6IP6 ARL8B ARMC9 ARMCX1 ARMH3 ARPC5 ARRDC1 ASAP2 ASCL2 ASNS ASPHD2 ASS1 ASTL ATF4 ATG3 ATOX1 ATP10A ATP6V1G1 ATXN7 ATXN7L1 AURKC AZI2 AZIN2 B3GALT4 B4GALT4 B4GALT5 BAG1 BAIAP2L1 BAK1 BAMBI BASP1 BATF BATF2 BATF3 BAZ1A BAZ2A BBC3 BCAN BCL2 BCL2A1 BCL2L1 BCL2L11 BCL2L13 BCL2L14 BCL3 BCL6 BCL7C BCL9L BEGAIN BEST4 BEX4 BHLHE40 BLOC1S3 BLTP1 BLTP3A BLVRA BLZF1 BMAL2 BMF BMP1 BMPR2 BOC BPGM BRD3 BRD7 BRI3 BSPRY BTC BTK BTN2A1 BTN3A1 BTN3A3 C12orf75 C14orf93 C17orf58 C17orf67 C19orf12 C1R C1RL C1S C1orf174 C21orf91 C22orf23 C2orf66 C2orf76 C3orf18 C3orf38 C4orf46 C5orf15 CA13 CABLES2 CACHD1 CACNA1A CACNA2D2 CACNB3 CALCOCO2 CALHM6 CALM1 CAMK1D CAPN2 CARD16 CARM1 CARMIL2 CARMIL3 CARS1 CASP1 CASP10 CASP4 CASP7 CASTOR1 CASZ1 CATSPERB CATSPERG CAVIN1 CAVIN3 CAVIN4 CBLN3 CBR1 CBR3 CBX4 CCDC17 CCDC24 CCDC69 CCL14 CCL19 CCL2 CCL5 CCL8 CCM2 CCNB1 CCNDBP1 CCNYL1 CCR4 CCR7 CCSER2 CCZ1 CCZ1B CD226 CD274 CD38 CD40 CD44 CD47 CD7 CD70 CD80 CD86 CDC14A CDC14B CDC42BPA CDC42EP2 CDC42EP4 CDC42SE1 CDC73 CDH5 CDK17 CDK2AP1 CDK7 CDKL1 CDKN1A CDKN1B CDKN2D CDYL CEBPB CEBPG CEP112 CEP120 CEP19 CERCAM CERS4 CFB CFLAR CGAS CHAC1 CHCHD6 CHIC2 CHKB CHMP4B CHMP5 CHN1 CHP1 CHRFAM7A CHRM3 CHRNB1 CHST3 CHTOP CIB2 CIITA CISH CIZ1 CKB CLASP1 CLCF1 CLCN4 CLEC1A CLEC2D CLIC4 CLVS1 CMPK2 CMTR1 CMYA5 CNDP2 CNOT8 CNP CNTLN CNTN2 CNTNAP1 COA1 COL5A3 COLQ COMMD1 COMMD7 COQ8A COXFA4L3 CPNE1 CPNE2 CR1L CRACDL CREB1 CREB3L1 CREBRF CRIP1 CRISPLD2 CRLF2 CSF2RB CSNK2A1 CSRNP1 CSRNP2 CST7 CSTF3 CTDSP2 CTNNBL1 CTPS2 CUL1 CXCL10 CXCL11 CXCL9 CXCR3 CXCR5 CXorf38 CYB561 CYB5A CYB5R3 CYBRD1 CYLD CYP1B1 CYP2J2 CYP7A1 CYRIA CYTH1 DAB2IP DAP DAPK1 DAPP1 DCBLD1 DCK DCLK3 DCP1A DCPS DDB2 DDHD1 DDIT4 DDX59 DDX60 DDX60L DEDD DENND1A DENND3 DENND5A DGKE DHRS13 DHTKD1 DHX58 DISC1 DMTN DNAAF1 DNAJA1 DNAJB6 DNPEP DOCK4 DOK4 DORIP1 DPYSL2 DRAM1 DSG2 DTNB DTNBP1 DTX2 DTX3L DUSP15 DUSP2 DUSP22 DUSP5 DYM DYNC1LI1 DYNLRB1 DYNLT1 DYRK3 EBF4 ECE1 ECHDC3 ECPAS EDARADD EEIG1 EFNA1 EHBP1 EHD2 EHMT2 EIF2AK2 EIF2S2 EIF4E3 EIF4EBP1 ELF4 ELK1 ELK3 ELMO2 EML2 ENTHD1 ENTPD5 ENTREP3 EPB41L5 EPHB2 EPS8L2 EPSTI1 EREG ERICH1 ETHE1 ETV6 ETV7 EXOC2 EXOC3L1 EXOC3L4 EXTL2 EYA4 EZR FAM111A FAM117A FAM124A FAM135A FAM167A FAM177A1 FAM20A FAM217B FAM219A FAM220A FAM241A FAM76B FANCF FAS FBN1 FBXL8 FBXO25 FBXO32 FBXO6 FBXO7 FBXW4 FEM1C FGD2 FGD3 FKBP1B FLOT2 FLT4 FNBP1 FNDC3A FNDC4 FOXF1 FOXP1 FPGS FPR2 FRAT1 FSTL3 FXYD6 FZD4 FZD9 GAB2 GABBR1 GABPB1 GADD45A GADD45B GALNT18 GALNT2 GALNT3 GALT GARIN1A GARRE1 GBP1 GBP2 GBP4 GBP5 GBP7 GCA GCC1 GCGR GCH1 GCKR GCNA GCNT4 GGPS1 GGT5 GIMAP2 GIMAP4 GIMAP6 GIMAP7 GK GLRX GLTP GMPR GNB1 GNB4 GNG10 GNG12 GOLGA8H GOLPH3 GOLPH3L GPC3 GPR132 GPR153 GPR157 GPR161 GPR17 GPR31 GPR35 GPR68 GPRC5B GPRC5C GPT2 GPX8 GRAMD1A GRB10 GRB2 GRIK4 GRINA GRK3 GRK5 GSDMD GSK3B GSTM4 GTF2B GTF2E2 GTF3A GTPBP1 GTPBP2 GUCY1A1 H3-3B HABP4 HAPLN3 HAX1 HCK HCN3 HDAC6 HEATR9 HEBP2 HECW2 HEG1 HELB HELZ2 HERC5 HERC6 HERPUD2 HES1 HES4 HESX1 HEXD HGD HINT3 HIP1R HIPK3 HIRA HIVEP1 HIVEP2 HK2 HLA-DOB HLA-F HOPX HPF1 HSBP1L1 HSCB HSD11B2 HSD17B3 HSH2D HSPA12A HSPA6 HSPBAP1 HYLS1 ICAM1 IDNK IDO1 IDO2 IFI16 IFI27 IFI35 IFI44 IFI44L IFIH1 IFIT1 IFIT2 IFIT3 IFIT5 IFITM1 IFITM2 IFITM3 IFRD1 IGDCC4 IGF2 IGF2BP1 IGF2BP3 IGFBP4 IGSF3 IGSF8 IKBKB IL10 IL10RA IL11RA IL12A IL12B IL15 IL15RA IL17RD IL1R1 IL1RN IL20RB IL23A IL27 IL31RA IL32 IL4R IL7 ILDR1 INPP4B INPP5D INSYN1 INTS12 IQSEC2 IRAK3 IRF1 IRF2 IRF2BP2 IRF4 IRF5 IRF6 IRF7 IRF8 IRF9 ISCU ISG15 ISG20 ISLR ISOC1 ITGA1 ITGA10 ITGB8 ITIH4 ITPKA ITPR3 JADE2 JAK2 JAK3 JOSD1 JUNB JUP KANK2 KARS1 KAT2B KATNAL1 KCNG2 KCNH3 KCNN1 KCNQ3 KCNQ4 KCNS3 KCTD3 KDM1B KDM2B KDM6A KDSR KHNYN KIAA0040 KIAA1191 KIAA1671 KIAA1958 KIF27 KIR2DL4 KLC2 KLF12 KLF13 KLF2 KLF4 KLF5 KLF6 KLF7 KLF9 KLHDC7B KLHL2 KMT5C KRAS KSR1 L1CAM L3MBTL4 LACTB LAG3 LAMA5 LAMB1 LAMP3 LAP3 LATS2 LBH LCMT1 LDAF1 LEF1 LGALS3 LGALS3BP LGI3 LHFPL6 LIMK2 LIMS2 LIX1L LLGL1 LMNB1 LMO4 LONRF1 LOXL2 LPAR3 LPCAT1 LRG1 LRP4 LRRC1 LRRC37B LRRC43 LRRFIP2 LSM2 LSM6 LSMEM1 LSS LTA LTBR LYN LYRM1 LYRM4 LYSMD2 MAGEF1 MAP1LC3A MAP2K6 MAP3K11 MAP3K8 MAP4K4 MAPK11 MAPKAPK2 MAPKAPK5 MARCHF5 MARCHF9 MARCKS MASTL MAT2B MAX MBD2 MBNL1 MCAM MCL1 MCMBP MCOLN2 MCUB MCUR1 MEAF6 MED10 MED13L MED30 MEFV MESP1 MFHAS1 MIA3 MICALL1 MICB MIDEAS MIIP MKNK2 MKRN1 MLKL MLLT10 MLX MMAA MMP10 MMP25 MN1 MNT MOCOS MOV10 MPRIP MRGBP MRPL16 MRPL40 MRPL49 MRPL9 MRPS18A MRTFA MSL3 MSS51 MSX1 MT1A MT2A MTHFD1L MTHFD2 MTRFR MUC1 MVB12B MX1 MX2 MYL12A MYL12B MYLIP MYLK3 MYO10 MYO1G MYO7B MYORG MYPOP N4BP1 N4BP2L1 NADK NAMPT NANOS1 NANS NAPA NAPRT NARF NATD1 NBL1 NBN NCCRP1 NCF1 NCOA1 NCS1 NDUFC1 NECAP2 NECTIN2 NECTIN3 NEDD4L NEK7 NEO1 NEURL3 NEUROG3 NEXN NFE2L1 NFE2L3 NFIX NFKBIA NFU1 NGFR NHLRC4 NHSL3 NIBAN1 NKAP NKD1 NKG7 NLGN2 NLRC5 NME6 NMI NOCT NOD1 NOD2 NOL4L NOTCH1 NPIPB5 NQO2 NR1D1 NREP NRSN2 NSL1 NSUN7 NT5C3A NTAN1 NTHL1 NTN1 NTNG2 NUAK2 NUB1 NUDT16 NUPR1 NYAP1 OAF OAS1 OAS2 OAS3 OASL ODF2L OGFR OGFRL1 OPTN OR52N4 ORAI2 OSBPL5 OSR2 OTUD1 OXTR P2RX7 P2RY6 PABIR3 PAIP1 PAIP2B PALM2AKAP2 PANK2 PAOX PARD3 PARP10 PARP11 PARP12 PARP14 PARP16 PARP9 PATL1 PATL2 PATZ1 PAX5 PCBP3 PCGF5 PCK2 PCMT1 PCNX1 PDE9A PDGFA PDGFRA PDGFRL PDK3 PDRG1 PDZD2 PDZD4 PEDS1 PERM1 PFKP PGAP1 PHF11 PHF2 PHF21A PHGDH PHLDA2 PI4K2B PIEZO2 PIGV PIK3AP1 PIK3CD PIK3R3 PIM1 PIM2 PIM3 PIPOX PIWIL4 PKIG PKN3 PLAAT4 PLAC8 PLAGL1 PLAGL2 PLEKHA4 PLEKHG3 PLEKHG6 PLEKHH1 PLEKHN1 PLEKHS1 PLGRKT PLIN5 PLPBP PLSCR1 PLSCR4 PMAIP1 PMEPA1 PML PMP22 PNKD PNPT1 PNRC1 POC1B POGK POGLUT3 POLA2 POLB POPDC2 PPA1 PPARA PPM1F PPM1K PPP1R11 PPP1R15A PPP1R18 PPP1R3D PPP2R2A PPP3CC PPTC7 PRAF2 PRDM8 PREX1 PREX2 PRICKLE4 PRKAG2 PRKCH PRKD2 PRKRA PRKX PRMT2IP PROCA1 PROSER1 PRPF3 PRPSAP1 PRR12 PRRG4 PRRT2 PRRX1 PRSS23 PRSS27 PRXL2C PSAT1 PSD PSMA2 PSMA4 PSMA6 PSMB2 PSMB8 PSMB9 PSME1 PSME2 PSPH PSTPIP2 PTEN PTK2B PTK6 PTP4A3 PTPN2 PTPRA PTPRS PTPRU PTX3 PXDC1 PXYLP1 QNG1 QTMAN RAB10 RAB11FIP3 RAB12 RAB21 RAB29 RAB2B RAB33A RAB38 RAB3D RAB3GAP1 RAB3IP RAB43 RAB5B RAB8A RAB8B RAB9A RABGAP1L RAC1 RAD9A RALB RALGDS RANBP3L RAP1GAP2 RAP2C RAPSN RARG RARRES1 RASA3 RASGRP2 RASSF3 RASSF4 RB1 RBBP6 RBCK1 RBM22 RBM43 RBM47 RBX1 RCSD1 RDH14 REC8 REEP1 RELA RERE RFC2 RFK RFTN1 RFX3 RGL1 RGS10 RGS11 RGS3 RHBDF2 RHEBL1 RHOB RHOF RHOG RHOH RIC8B RIGI RILP RILPL2 RIN1 RIN2 RIPK1 RIPK2 RIPOR2 RMC1 RMI2 RNF11 RNF114 RNF115 RNF138 RNF14 RNF144A RNF19B RNF213 RNF217 RNF220 RNF24 RNF31 RNF4 RORB RPGRIP1 RPS6KA4 RPS6KC1 RRAGC RSAD2 RSU1 RTCB RTN4RL1 RTP4 RUBCN RUNX1 RUNX2 RUNX3 RUSC1 RXFP1 S100A10 S100A11 S100A3 S1PR1 SAMD4A SAMD9 SAMD9L SAP18 SAP30L SASH1 SAT1 SAV1 SAXO4 SCAPER SCARF1 SCLT1 SCN9A SCUBE2 SCUBE3 SCYL3 SDC4 SECTM1 SELENOO SEMA3D SEMA3F SEMA4C SEMA4D SEMA6B SEPHS2 SEPTIN11 SERPINB1 SERPINB2 SERPINB9 SERPING1 SESN2 SETBP1 SFI1 SGCB SGF29 SH2D4A SH3BGRL2 SH3KBP1 SH3PXD2B SHE SHF SHFL SHMT2 SIAH2 SIGIRR SIGLEC1 SIM2 SINHCAF SIPA1L3 SLAMF1 SLAMF7 SLC1A2 SLC1A5 SLC22A5 SLC25A28 SLC25A43 SLC26A9 SLC31A2 SLC35D2 SLC37A1 SLC37A3 SLC38A5 SLC41A1 SLC43A3 SLC50A1 SLC66A2 SLC6A12 SLC6A9 SLC8A3 SLCO3A1 SLCO4A1 SLCO5A1 SLFN12 SLFN5 SLITRK5 SMAD7 SMAP2 SMARCA1 SMARCAL1 SMARCD1 SMARCD2 SMCO2 SMCO4 SMG7 SMIM29 SMIM3 SMS SMTNL1 SMURF1 SMYD2 SNAPC1 SNAPIN SNN SNPH SNRNP27 SNX10 SNX20 SNX21 SNX27 SNX3 SNX33 SNX7 SOCS1 SOCS2 SOCS3 SOD2 SORBS3 SOS1 SP100 SP110 SP140L SPAG1 SPATA18 SPATA6 SPATC1 SPATS2L SPHK1 SPMIP4 SPRY4 SPTLC2 SQOR SRC SRGAP2 SRGAP2C SRP14 SRSF4 SSB SSH1 SSTR2 ST3GAL4 STAMBPL1 STAP1 STAP2 STARD5 STAT1 STAT2 STAT3 STAT5A STAT5B STAT6 STAU1 STC2 STIMATE STIMATE-MUSTN1 STK24 STK3 STK39 STK4 STK40 STOM STOML1 STPG1 STX11 STX16 STX17 STX3 STX5 SUMO2 SVBP SYDE1 SYN1 SYNPO SYNPO2 SYT2 SZRD1 TAF1A TAF8 TAGAP TAGLN2 TANC1 TANK TAP1 TAP2 TARS1 TBATA TBC1D22B TBC1D31 TBC1D9 TBX19 TCEA1 TCEANC2 TCF7L1 TCHH TDRD7 TEAD2 TFEB THAP1 THAP11 THBD TICAM1 TIPARP TIPRL TIRAP TJP1 TJP2 TKTL1 TLCD1 TLE4 TLE5 TLK2 TLR7 TLR8 TM4SF1 TMCC2 TMEM106A TMEM123 TMEM126B TMEM139 TMEM140 TMEM150B TMEM170A TMEM171 TMEM219 TMEM229B TMEM266 TMEM268 TMEM47 TMEM54 TMPRSS13 TMSB10 TNF TNFAIP1 TNFAIP2 TNFAIP6 TNFRSF14 TNFRSF9 TNFSF10 TNFSF12 TNFSF13B TNFSF9 TNIK TNIP1 TNIP3 TNK2 TNRC6C TOR1B TOR3A TPM3 TPRA1 TRABD2A TRADD TRAF3IP2 TRAFD1 TRAM2 TRANK1 TRIB3 TRIM11 TRIM14 TRIM21 TRIM22 TRIM25 TRIM26 TRIM3 TRIM35 TRIM36 TRIM5 TRIM56 TRIM69 TRIM8 TRIP10 TRIP4 TSC22D2 TSC22D3 TSPAN14 TSPAN18 TSPAN9 TTC38 TTC39A TTC39C TTC7B TTC9C TTL TTLL1 TUBB TUBB2A TUBE1 TUBGCP3 TXN TYRO3 UBA7 UBALD2 UBE2E1 UBE2E2 UBE2F UBE2L3 UBE2L6 UBE2Q1 UBE2R2 UBE2Z UBP1 UBR4 UBXN2A ULK1 ULK2 UNC13A UNC5C UNC5CL UNC93B1 UPP1 USP18 USP24 USP25 USP33 USP38 USP6NL UTS2R UVRAG VAMP5 VAV2 VEZF1 VIM VMA22 VPS26C VPS72 VPS9D1 VRK2 VSIG10 VSIG10L WARS1 WASF2 WASHC2C WASL WBP2 WDR19 WDR31 WDR45 WDR45B WFDC2 WHRN WNT4 WNT5B WRAP73 WSB1 XAF1 XIAP XIRP1 XKR8 XPNPEP1 XPO6 XRN1 YAP1 YEATS2 YWHAE YWHAH YY1 ZBP1 ZBTB18 ZBTB32 ZBTB38 ZBTB42 ZBTB8A ZC3H12A ZC3H12D ZC3H3 ZDHHC9 ZEB2 ZFAND4 ZFP64 ZFYVE19 ZNF213 ZNF25 ZNF251 ZNF267 ZNF273 ZNF341 ZNF436 ZNF496 ZNF511 ZNF618 ZNF688 ZNF792 ZNF800 ZNF821 ZNFX1 ZNRF2 ZRSR2

Column: ppat.1005660.s014.xlsx-mock_vs_WA314_1_5_h_up-Associated_Gene_Name
Genes (1184): AACS AARSD1 ABCB8 ABCC1 ABCC10 ABCD4 ABHD11 ABHD16A ABHD17A ABTB1 ACAD8 ACADS ACAP3 ACBD4 ACIN1 ACOT1 ACP2 ACP5 ACP6 ACSF3 ACTL10 ACVR1B ACVR2B ACVRL1 ACY1 ADAM15 ADAM8 ADCK5 ADCY3 ADORA1 AGAP3 AGAP5 AGPAT2 AGRN AJM1 AKAP8 AKAP8L AKR1A1 ALG1 ALG12 ALKBH6 ALOX12 AMDHD2 ANAPC2 ANKRD63 ANKS3 ANO8 AP2A1 AP3D1 AP5B1 APBB1 APEH APLP2 APOBR APOE APP AQP11 ARFGAP1 ARHGAP45 ARHGEF40 ARID3A ARID3B ARL6IP4 ARMC7 ARSA ARSD ASB16 ASIP ASPHD1 ATAD3B ATF6B ATG16L2 ATG2A ATG4B ATG9A ATG9B ATOSB ATP13A1 ATP13A2 ATP2A2 ATP2A3 ATP6AP1 ATP6V0A1 ATP6V0B ATP6V0C ATXN7L2 AVPI1 AXIN1 AZIN2 B3GALT4 B3GNT8 B4GALNT3 B4GALT3 B4GALT7 B4GAT1 BAHD1 BAIAP2L2 BBS12 BCAP31 BCDIN3D BCS1L BEAN1 BEST1 BICRA BIN3 BLOC1S3 BLOC1S4 BLTP2 BOK BOLA1 BORCS6 BORCS8 BRD1 BRD8 BRF2 BRICD5 BRPF1 BSG BUD13 C15orf62 C1R C1RL C1orf35 C21orf58 C2CD2L C5AR2 C6orf136 C8orf58 CA11 CACTIN CADM4 CALCOCO1 CALHM2 CAMKK1 CAND2 CAPN10 CAPS CARD14 CASS4 CATSPERH CBARP CBX4 CBX8 CC2D1A CC2D1B CCDC107 CCDC127 CCDC137 CCDC142 CCDC51 CCDC61 CCDC88B CCDC9B CCNE1 CD151 CD276 CD300C CD37 CD63 CD68 CD99L2 CDAN1 CDH23 CDHR5 CDK11B CDK5R1 CDK9 CEBPA CEBPB CEBPD CELSR1 CENPT CEP250 CEP68 CERCAM CERS2 CGNL1 CHAD CHD8 CHI3L1 CHID1 CHPF CHPF2 CHST12 CHST14 CIAO3 CIRBP CLASRP CLBA1 CLCN7 CLDN7 CLEC11A CLK2 CLP1 CLPTM1 CLPTM1L CLSTN1 CLUH CNNM2 CNNM3 CNOT12 CNOT3 CNTROB COL6A2 COL9A2 COLGALT1 COMT COQ6 CORO1B CORO6 CORO7 CPSF1 CPSF4 CPT1B CREBZF CRELD1 CRELD2 CROCC CRTAP CRY2 CSTF1 CTDP1 CTSD CTSF CTSZ CTU1 CUTA CXXC1 CYB561A3 CYB561D1 CYB561D2 CYB5R1 CYP2S1 CYSRT1 DAGLB DAPK3 DBF4B DBP DCAF15 DCUN1D2 DDRGK1 DDX23 DDX27 DDX28 DDX51 DEDD2 DEF8 DEGS2 DENND4B DGAT1 DGCR2 DGKQ DGKZ DHCR24 DHDDS DHRS1 DHRS11 DHRS7 DHX34 DHX35 DMAP1 DNAJC1 DNAJC4 DNAJC5 DNASE1L1 DNASE1L2 DNMT3B DOHH DOK1 DOK3 DOLK DOLPP1 DPEP2 DPF2 DPH1 DPH7 DPP3 DPP7 DRC4 DRD4 DRG2 DUS2 DUSP28 DUSP7 DYNLT2B DYRK1B E4F1 EBP ECI1 ECM1 EDC4 EDEM2 EHBP1L1 EHD3 EIF1AD EIF2B4 EIF4A1 EIF4ENIF1 EIF4G1 ELAC2 EMC10 EMC3 EME2 EMILIN1 EML2 ENGASE ENKD1 ENTPD6 EOLA1 EPHA1 EPHX1 EPHX4 EPOR EPS8L1 EPS8L2 ERF ERGIC3 ERP29 ESRRA ETFB FAAP100 FABP5 FADS2 FADS3 FAM131A FAM171A2 FAM174A FAM180B FAM20C FAM219B FAM229A FAM234A FAM3A FAM50A FAM50B FANCF FASTK FBXL12 FBXL18 FBXL6 FBXO10 FBXO46 FBXW5 FCHSD1 FCSK FDXR FERMT3 FGD3 FGFR1 FHIP2B FHOD1 FICD FITM2 FIZ1 FKBP11 FKBP2 FKBP9 FKRP FLII FLNB FLYWCH1 FN3K FOLR1 FRS3 FURIN FUS GAA GADD45G GAL GALNS GALNT2 GATD1 GBA1 GBA2 GCN1 GDF15 GFOD2 GGA3 GGCX GGT1 GHDC GIGYF1 GLB1L GLMP GLTPD2 GMIP GNAL GNPTG GOLGA2 GOLGA8H GORASP1 GPAA1 GPATCH1 GPR150 GPR157 GPS1 GPS2 GRN GRTP1 GSDMD GSE1 GTF2H4 GTF3C1 GUSB H3C4 HAAO HACL2 HAGHL HAUS8 HBEGF HDAC10 HDGFL2 HDHD3 HECTD3 HHAT HHEX HIC2 HINFP HK3 HLA-C HLA-E HMGXB3 HPS6 HYAL1 HYAL2 HYAL3 ICAM3 ID2 IDH3B IDUA IER5 IER5L IFFO1 IFI30 IKBKG IL17RE IL18BP INCENP ING5 INKA1 INPP5E INTS1 INTS11 INTS5 IP6K1 IP6K2 IPO13 IQGAP3 IRF2BPL ITGA3 ITGAE ITGAL ITGAM ITGAX ITGB2 ITGB5 ITM2C ITPKA ITPRIPL1 KANSL2 KAT8 KCNK6 KCNN4 KCTD11 KCTD13 KCTD2 KCTD5 KCTD7 KDM4D KIAA2013 KIFC2 KLC4 KLF16 KLHL17 KLHL25 KLHL26 KMT2B KMT5C KRI1 KRTCAP2 L3MBTL1 LAMP1 LAPTM5 LCAT LDHD LEMD2 LENG1 LENG8 LETM1 LFNG LILRA4 LILRB3 LILRB4 LIMD2 LIME1 LIN37 LIN7B LIPE LMAN2 LMBR1L LMF2 LMTK2 LONP1 LONRF3 LOXL3 LPAR2 LPCAT3 LPCAT4 LPIN3 LRFN1 LRFN4 LRIG2 LRP1 LRP10 LRRC14 LRRC45 LRRC75B LRRC8A LTBP4 LYL1 LYSMD1 LZTS2 MAD2L1BP MAFK MAGEE1 MAMDC4 MAN1B1 MAN2A2 MAN2B1 MAN2B2 MAP1A MAP4K2 MAP7D1 MATR3 MAU2 MAZ MCOLN1 MED18 MEGF6 MEGF8 MEIS3 MELTF MEN1 MEPCE METTL13 METTL17 METTL25B MEX3B MFAP4 MFSD12 MGAT4B MIB2 MICAL1 MIDN MIEF2 MIER2 MIGA2 MLPH MLYCD MMP24 MNT MOCS3 MOV10 MPPE1 MPZ MRI1 MRNIP MROH1 MRPL55 MSL1 MSS51 MTERF4 MTG2 MTHFR MTMR11 MTX1 MUL1 MUS81 MVD MVK MVP MXD4 MXRA7 MYH9 MYL5 MYO18A MYORG MYRF MZF1 MZT2A NAA10 NAB2 NADK NAGLU NAGPA NAGS NAIF1 NAPRT NAT9 NATD1 NAXE NCKAP5L NCLN NDN NDST1 NDST2 NDUFA11 NDUFS2 NDUFV1 NECTIN4 NEIL1 NES NEU1 NEURL4 NFAM1 NFASC NHLRC1 NIT1 NLRX1 NME3 NOA1 NOL12 NOSIP NOXA1 NPEPL1 NPM2 NPRL2 NR2C2AP NR2F6 NRBP2 NSMCE3 NUCB1 NUDT22 NUP85 OBSL1 OCSTAMP OGFOD2 OGFOD3 OGFR OGG1 OPLAH OS9 OSBPL7 OSGIN1 OTUB2 OVOL1 OXER1 OXLD1 P2RX1 P2RX6 P3H1 P4HA2 P4HB P4HTM PAEP PAF1 PAQR4 PARP2 PBXIP1 PC PCDHGA10 PCDHGB5 PCNX3 PCSK7 PDIA4 PDP2 PDXP PEAR1 PELI3 PELP1 PER1 PFKL PGAP3 PGAP6 PGBD2 PGD PGP PGPEP1 PHETA1 PHETA2 PHF13 PHF23 PHF7 PICK1 PIDD1 PIEZO1 PIGG PIGO PIGQ PIGS PIGT PIK3IP1 PINK1 PIP4P1 PISD PLA2G15 PLAC9 PLCB2 PLCB3 PLCD1 PLCG1 PLCXD1 PLD3 PLEKHF1 PLEKHH3 PLEKHO2 PLIN4 PLOD1 PLOD3 PLPP6 PLXNA3 PLXNB2 PLXND1 PMPCA PNKP PNPLA2 PNPLA3 PNPLA6 PNPLA7 PODNL1 POFUT2 POLD1 POLD4 POLG POLL POLM POLR2H POLR3A POLRMT POMGNT2 POMT1 POR PPIB PPIL2 PPM1M PPOX PPP1R12C PPP1R26 PPP1R35 PPP1R37 PPP1R3D PPP1R3E PPP1R9B PPP6R2 PRKCSH PROX2 PRPF6 PRR12 PRR33 PRSS21 PRSS27 PSAP PSD PSD2 PSMC3IP PTCD1 PTDSS2 PTGDS PTGES2 PTPN6 PTPN7 PTPRF PUS1 PWWP2B PXN QSOX1 RAB11FIP4 RAB20 RAB3A RAB42 RAB6B RABAC1 RABEP2 RABGGTA RAD9A RAPGEF3 RASAL3 RASL11B RCCD1 RCE1 RECQL5 REEP4 RELL2 RENBP RETREG2 RETREG3 REXO1 RFNG RGL2 RGL4 RGS11 RGS14 RHBDD2 RHBDD3 RHOBTB2 RHOT2 RIMS3 RIPK3 RMDN3 RMND5B RNASET2 RNF113A RNF122 RNF166 RNF25 RNF31 RNF34 RNF40 RPAIN RPP25 RPS6KB2 RPUSD1 RPUSD2 RRBP1 RRP1 RRP8 RTL10 RTN2 RUSC2 RUSF1 RXFP4 RYR1 S1PR4 SAC3D1 SACK1G SAFB SAFB2 SAMD10 SARS2 SART1 SAT2 SAXO4 SBNO2 SCAF1 SCAMP2 SCAMP4 SCAP SCRN2 SDC3 SDF4 SDHA SDHAF1 SDSL SEC61A1 SEL1L3 SELENOO SERTAD3 SETD1B SETD6 SEZ6L2 SGSH SH2B1 SH2D3C SH3BP5L SH3GL1 SH3TC1 SIDT2 SIGIRR SIGLEC15 SIL1 SIRT7 SIVA1 SKIC2 SLC10A3 SLC11A1 SLC12A4 SLC12A9 SLC15A3 SLC16A3 SLC16A5 SLC1A4 SLC25A25 SLC26A11 SLC26A6 SLC27A1 SLC27A3 SLC27A4 SLC29A2 SLC29A3 SLC2A5 SLC33A2 SLC35C1 SLC35F6 SLC37A1 SLC37A2 SLC37A4 SLC38A10 SLC38A12 SLC38A7 SLC39A13 SLC39A7 SLC41A3 SLC49A3 SLC4A2 SLC52A2 SLC66A1 SLC67A1 SLC6A7 SLC75A1 SLC8B1 SLX4 SMPD1 SMTN SNAI3 SNORC SNRNP70 SNX15 SNX21 SNX22 SOWAHD SPATA2L SPATA33 SPG7 SPINT1 SPOCD1 SPON2 SPOUT1 SPPL2B SPRY2 SPTAN1 SPTBN2 SREBF1 SREBF2 SS18L1 SSH3 ST14 STAG3 STARD3 STEAP3 STIM1 STK11IP STMN3 STRADA STX1A STX1B STXBP2 SUGP1 SURF1 SURF6 SUSD1 SUV39H1 SYNGR1 SYP SYVN1 TAB1 TACC3 TAF6L TAOK2 TARBP2 TBC1D10C TBCC TBX21 TCEA2 TCHP TCIRG1 TCN2 TECPR1 TECR TEKTIP1 TELO2 TEPSIN TEX264 TFPT TICRR TIE1 TIGD5 TIMM29 TLCD5 TM7SF2 TM9SF1 TMBIM1 TMC6 TMED1 TMED3 TMED4 TMED9 TMEM101 TMEM102 TMEM107 TMEM115 TMEM120A TMEM127 TMEM129 TMEM151B TMEM158 TMEM161A TMEM175 TMEM179B TMEM184A TMEM184B TMEM185A TMEM186 TMEM187 TMEM191B TMEM198 TMEM203 TMEM222 TMEM223 TMEM234 TMEM259 TMEM42 TMEM44 TMEM53 TMEM63A TMEM79 TMEM80 TMEM86A TMEM9 TMPRSS5 TMUB1 TMUB2 TNFRSF10C TNFRSF12A TNFRSF1A TNFSF13 TNK2 TNNI2 TOB1 TOR2A TP53I13 TPM2 TRAF4 TRAPPC14 TREML1 TRIM72 TRMT2A TRMU TRPC4AP TRPM2 TRPV2 TSLIG3C TSPAN4 TSSK4 TSSK6 TTC31 TTC38 TTYH3 TUBGCP6 TXLNA TXNDC5 TXNIP TYMP TYSND1 U2AF1L4 UAP1L1 UBALD1 UBAP1L UBIAD1 UBTF UCN UFSP1 ULK1 UNC45A UNC93B1 UNKL UPF1 UPK3B UQCC3 USF1 USP19 USP20 USP42 USP51 VARS2 VASN VPS18 VPS9D1 VSTM2L WDCP WDR33 WDR81 WDR90 WFS1 WNK2 XAB2 XRCC3 XYLT2 YIF1B YIPF2 YJU2B ZBTB3 ZBTB34 ZBTB45 ZBTB47 ZBTB48 ZBTB7A ZC3H10 ZCCHC3 ZDHHC12 ZDHHC16 ZDHHC24 ZDHHC8 ZFP3 ZFP82 ZFP92 ZFPL1 ZFPM1 ZFTRAF1 ZGPAT ZMYND15 ZMYND19 ZNF112 ZNF133 ZNF134 ZNF142 ZNF155 ZNF16 ZNF169 ZNF174 ZNF2 ZNF200 ZNF205 ZNF211 ZNF223 ZNF250 ZNF256 ZNF276 ZNF282 ZNF284 ZNF285 ZNF316 ZNF319 ZNF324B ZNF341 ZNF354C ZNF384 ZNF408 ZNF414 ZNF417 ZNF441 ZNF444 ZNF445 ZNF446 ZNF500 ZNF512B ZNF517 ZNF530 ZNF543 ZNF547 ZNF550 ZNF555 ZNF557 ZNF567 ZNF57 ZNF572 ZNF574 ZNF579 ZNF589 ZNF597 ZNF599 ZNF606 ZNF607 ZNF623 ZNF627 ZNF628 ZNF629 ZNF646 ZNF653 ZNF671 ZNF687 ZNF691 ZNF696 ZNF7 ZNF707 ZNF724 ZNF740 ZNF746 ZNF764 ZNF77 ZNF783 ZNF784 ZNF785 ZNF786 ZNF789 ZNF805 ZNF823 ZNF836 ZNF837 ZNF93 ZSCAN2 ZSCAN25 ZSCAN9 ZSWIM3 ZSWIM8
